Gene lists read by software from the paper's tables and supplementary files (Rummagene). Names were converted to human gene symbols, whatever the organism studied; row order is not kept.

Genes (7): CD14 CD34 CXCR4 KDR KIT PROM1 PTPRC
Column: BMR2014-182645.nxml--Antibody
Caption: and 0.5% BSA. FcR blocking reagent (Miltenyi Biotec GmbH, Germany) and antibody staining cocktail (**Table 1**)  Antibody cocktail for multicolor staining (flow cytometry)CD34CD133CD184CD117CD309CD14CD45Live dead stain

Paper: PMC4294463
